Paper: PMC12631068
Source: Rummagene, which extracts columns of genes from supplementary tables. Genes are given as human symbols even where the study used another organism, and not in the table's order.

Column: ijbsv21p6559s1.pdf-3-Gene
Genes (5): CXCL10, IFNB1, IL18, IL6, NLRP3
